Paper: PMC12592558
Gene lists read by software from the paper's tables and supplementary files (Rummagene). Names were converted to human gene symbols, whatever the organism studied; row order is not kept.

Column: 41419_2025_8097_MOESM4_ESM.xlsx-upregulated_2_-_DATASET_1-Unnamed_0
Genes (251): ABCF2, ADAMTS15, ADRM1, AEN, AHCTF1, AHSA1, AMMECR1, ANXA1, AOC3, ASAH2, ATAD3B, ATG101, ATG5, ATP13A3, BAMBI, BATF3, BCCIP, BMI1, BRMS1L, BZW1, C1S, CCDC181, CCDC86, CCN2, CCNJ, CCT6A, CHD1, CHORDC1, CLP1, CLUH, COA7, CSTF2, CYCS, DCAF4L1, DDI2, DDN, DDX18, DIMT1, DLX3, DNAAF5, DNAJA1, DNAJC2, DNTTIP2, DOCK10, DOHH, DPH2, DUSP5, DUSP6, EBNA1BP2, EDN2, EEF2KMT, EEPD1, EIF2S1, EIF5, ENC1, EPHA4, EPOP, ESF1, ETF1, ETV3L, ETV4, FASTKD3, FDXACB1, FLVCR1, FOSL2, FTSJ3, FZD8, GADD45A, GADD45B, GAR1, GARIN4, GEM, GEMIN6, GFM1, GNL2, GPATCH4, GPD1, GPHRA, GPR75, GREM1, GTF2H2C, GTPBP4, H2BC8, HSP90AA1, HSPA14, HSPA1A, HSPA1B, HSPA5, HSPA8, HSPE1, HSPH1, ID2, ID3, IER3, IL20RB, IL21R, KCNJ14, KIF5C, KLHL21, KLRD1, KRR1, LARP4, LGALSL, LIFR, LLPH, LRIT3, LRRC4, LRRC59, LRTM3, LSG1, LTV1, LYAR, M6PR, MAK16, MAL2, MAP1A, MARS2, MCAT, MFSD2A, MICU3, MIER3, MIX23, MPHOSPH10, MPV17L2, MRPL20, MRPL36, MRPL47, MRPS17, MRPS18C, MRTO4, MSX2, MT1X, MTERF3, MTF1, MTRR, MYBBP1A, NDUFAF4, NECTIN4, NIFK, NIP7, NOC3L, NOG, NOL11, NOL6, NOL8, NOP16, NOP2, NPIPB13, NRP2, NSUN2, ORC2, OVGP1, PAK1IP1, PALM3, PHAX, PINX1, PLK2, PNO1, PNP, PNPT1, POLR1G, POLR3G, POLR3K, PPP4R2, PRDM15, PSMA5, PSMD1, PSMD6, PSME3, PTRH2, PUM3, PUS7, PWP1, PWP2, QTRT2, RAB5IF, RASL11A, RBM27-POU4F3, RGS16, RGS2, RIOK2, RPS6KL1, RRP1, RRP15, RRP9, RRS1, RSKR, RTL9, SACK1E, SCAMP5, SIRAL1, SLC16A6, SLC25A19, SLC26A7, SLC2A5, SLC4A8, SMAD6, SMAD7, SMC5, SOCS1, SOX8, SPRY2, SPRY4, SRRD, STK17A, SURF2, SURF6, SYT14, TAFA3, TBX2, TERT, TFRC, TIMM21, TLCD1, TMEM33, TMEM70, TMT1B, TNMD, TRIAP1, TRMT5, TRMT6, TRNT1, TSLIG3A, TSR1, TUT7, TXNDC9, TYW3, UBASH3B, UMPS, UNKL, URB2, USP36, UTP14A, UTP15, UTP20, UTP25, UTP3, VMA12, WDR3, WDR36, WDR43, WDR75, WT1, XRN1, YRDC, ZMPSTE24, ZNF143, ZNF35, ZNF527, ZNF547, ZSCAN5B

Column: 41419_2025_8097_MOESM4_ESM.xlsx-upregulated_2_-_DATASET_1-Unnamed_4
Genes (251): ABCF2, ADAMTS15, ADRM1, AEN, AHCTF1, AHSA1, AMMECR1, ANXA1, AOC3, ASAH2, ATAD3B, ATG101, ATG5, ATP13A3, BAMBI, BATF3, BCCIP, BMI1, BRMS1L, BZW1, C1S, CCDC181, CCDC86, CCN2, CCNJ, CCT6A, CHD1, CHORDC1, CLP1, CLUH, COA7, CSTF2, CYCS, DCAF4L1, DDI2, DDN, DDX18, DIMT1, DLX3, DNAAF5, DNAJA1, DNAJC2, DNTTIP2, DOCK10, DOHH, DPH2, DUSP5, DUSP6, EBNA1BP2, EDN2, EEF2KMT, EEPD1, EIF2S1, EIF5, ENC1, EPHA4, EPOP, ESF1, ETF1, ETV3L, ETV4, FASTKD3, FDXACB1, FLVCR1, FOSL2, FTSJ3, FZD8, GADD45A, GADD45B, GAR1, GARIN4, GEM, GEMIN6, GFM1, GNL2, GPATCH4, GPD1, GPHRA, GPR75, GREM1, GTF2H2C, GTPBP4, H2AC18, H2BC8, HSP90AA1, HSPA14, HSPA1A, HSPA1B, HSPA5, HSPA8, HSPE1, HSPH1, ID2, ID3, IER3, IL20RB, IL21R, KCNJ14, KIF5C, KLHL21, KLRD1, KRR1, LARP4, LGALSL, LIFR, LLPH, LRIT3, LRRC4, LRRC59, LRTM3, LSG1, LTV1, LYAR, M6PR, MAK16, MAL2, MAP1A, MARS2, MCAT, MFSD2A, MICU3, MIER3, MIX23, MPHOSPH10, MPV17L2, MRPL20, MRPL36, MRPL47, MRPS17, MRPS18C, MRTO4, MSX2, MT1X, MTERF3, MTF1, MTRR, MYBBP1A, NDUFAF4, NECTIN4, NIFK, NIP7, NOC3L, NOG, NOL11, NOL6, NOL8, NOP16, NOP2, NPIPB13, NRP2, NSUN2, ORC2, OVGP1, PAK1IP1, PALM3, PHAX, PINX1, PLK2, PNO1, PNP, PNPT1, POLR1G, POLR3G, POLR3K, PPP4R2, PRDM15, PSMA5, PSMD1, PSMD6, PSME3, PTRH2, PUM3, PUS7, PWP1, PWP2, QTRT2, RAB5IF, RASL11A, RGS16, RGS2, RIOK2, RPS6KL1, RRP1, RRP15, RRP9, RRS1, RSKR, RTL9, SACK1E, SCAMP5, SIRAL1, SLC16A6, SLC25A19, SLC26A7, SLC2A5, SLC4A8, SMAD6, SMAD7, SMC5, SOCS1, SOX8, SPRY2, SPRY4, SRRD, STK17A, SURF2, SURF6, SYT14, TAFA3, TBX2, TERT, TFRC, TIMM21, TLCD1, TMEM33, TMEM70, TMT1B, TNMD, TRIAP1, TRMT5, TRMT6, TRNT1, TSLIG3A, TSR1, TUT7, TXNDC9, TYW3, UBASH3B, UMPS, UNKL, URB2, USP36, UTP14A, UTP15, UTP20, UTP25, UTP3, VMA12, WDR3, WDR36, WDR43, WDR75, WT1, XRN1, YRDC, ZMPSTE24, ZNF143, ZNF35, ZNF527, ZNF547, ZSCAN5B

Column: 41419_2025_8097_MOESM4_ESM.xlsx-downregulated_3_-_DATASET_1-RNA_Seq_analysis_upon_lncMB3_KD_in_D283_Med_cells
Genes (496): AACS, AANAT, ABCA8, ABCC8, ABHD14B, ACACB, ACBD4, ACP6, ACSS2, ACTA2, ADAMTS14, ADAMTS7, ADCYAP1R1, ADGRA2, ADGRB2, ADM2, ADSS1, AGRN, AHNAK2, AKAP5, AKAP6, ALDH2, ALDH6A1, ALOX12B, ANKRD33B, ANKRD6, ANO10, ARG2, ARHGAP26, ARHGAP28, ARHGAP9, ARHGEF2, ARHGEF9, ARK2C, ARL4D, ARMH4, ASAP2, ASAP3, ASNS, ASS1, ATOSB, ATP1B2, ATP2B3, ATP6V1G2, BACE1, BACH2, BASP1, BCKDHA, BCL6, BDNF, BEND5, BNIP3, BTN3A1, C11orf96, C17orf113, C1QTNF6, CA4, CACHD1, CACNA1G, CACNA1S, CACNA2D4, CACNG2, CACNG5, CAPN14, CAPS, CARMIL3, CASP8, CAV1, CBX7, CCDC33, CCDC71L, CCNG2, CD302, CD99L2, CDH11, CDHR1, CDK18, CDS1, CELF3, CELF6, CEMIP, CES1, CFAP92, CHAC1, CHN2, CHRNB1, CIRBP, CLDN19, CLIP2, CLYBL, CNTNAP3, COBL, COL11A1, COL19A1, COL2A1, COL4A4, COLEC12, COXFA4L2, CREB3L4, CRYL1, CSRNP3, CTH, CXCL12, CYP1B1, CYP27B1, DCAKD, DCT, DDIT4, DDX25, DENND2A, DENND2B, DENND6B, DET1, DHRS12, DHTKD1, DIPK1A, DISC1, DISP2, DKK3, DLG3, DOCK8, DOCK9, DRD2, ECEL1, EDA, EDARADD, EEF2K, EIF2AK3, ENHO, EPB41L4A, ERC2, ERFE, ERN1, ERO1B, EVI5L, EYA2, F8, FAM184A, FAT2, FBN3, FBXO32, FBXO46, FCHSD2, FGF12, FGF13, FGF21, FHOD3, FILIP1, FLT3, FMNL1, FMO2, FOLR1, FRMPD2, FUT1, FXYD6, FYN, GABBR2, GARNL3, GBP1, GLS2, GNB3, GNG4, GNG7, GNGT2, GPR107, GPR173, GPRIN3, GPSM2, GPT2, GREB1L, GUCA1A, H1-0, H6PD, HAND2, HDAC9, HES6, HIVEP3, HMGCL, HSD17B2, HSPG2, IGDCC4, IGFBP5, IGSF11, IGSF21, IGSF3, ING4, INHBE, ITGA9, JAK3, JDP2, JPH3, KANK1, KATNIP, KCNAB2, KCNB1, KCNB2, KCNIP2, KCNJ11, KCNJ13, KCNJ5, KCNK10, KLF12, KLF9, KLHDC8A, KLHL32, KRABD2, KRT8, LAMA1, LAMB2, LARGE1, LGR5, LHFPL6, LIMS2, LMO1, LMOD1, LOC112694756, LOX, LOXL1, LOXL2, LPCAT3, LRATD1, LRCH2, LRRC17, LRRC8D, LRRN2, LTBP2, LTBP4, LYN, LYRM9, MACROD1, MAML3, MAP7, MAPK4, MAPT, MATCAP1, MATN2, MBNL2, MCF2L2, MDGA1, MEGF11, MFAP4, MLLT3, MMD, MMP11, MMP15, MMP2, MNMIP1, MPZL2, MR1, MRC2, MROH1, MSN, MSRB2, MTURN, MUC16, MUC4, MVP, MXD3, MYCL, MYL4, MYO15B, MYOT, MYRIP, N4BP2L1, NANOS1, NATD1, NCAN, NCKAP5, NCOA7, NDRG1, NEMP2, NEO1, NEURL1B, NEUROD1, NFASC, NFKB2, NHSL1, NID1, NIPAL3, NIPSNAP3B, NISCH, NKX6-1, NOTUM, NOVA2, NPNT, NRL, NRN1, NSG1, NT5C1A, NTRK1, NUDT7, NUPR1, NYNRIN, OCLN, OLFML2A, OPRD1, ORAI2, ORAI3, OSR1, PACSIN1, PALMD, PAPLN, PAPPA2, PAQR8, PBXIP1, PCARE, PCK2, PCLO, PDE6A, PDE6H, PDK1, PDZD2, PEX5L, PFKFB4, PHGDH, PIGP, PIGV, PKNOX2, PLA2G4C, PLCD3, PLEKHH2, PLEKHH3, PLPPR4, PLPPR5, PPFIA4, PPFIBP1, PPFIBP2, PRAG1, PRELP, PRICKLE1, PRKCE, PRKCQ, PRND, PRR36, PRSS12, PRSS16, PRSS56, PRSS8, PRUNE2, PSAT1, PSPH, PTGS1, PTP4A3, PTPRB, PTPRD, PTPRK, PTPRR, PTPRU, R3HDM2, RAB11FIP4, RAB17, RAB26, RAB30, RAB33B, RAPGEF3, RAPGEF4, RASGEF1B, RASIP1, RD3, REEP1, REPS2, RGS9BP, RHBDL3, RIMKLA, RIMS3, RMI2, ROBO3, ROR2, RORB, RP1L1, RPE65, S100A1, SBK1, SBSPON, SCAPER, SCN9A, SDK2, SEL1L3, SERPING1, SESN2, SGPL1, SH2D3A, SH3GL2, SH3KBP1, SH3RF2, SHOX2, SIX5, SLC12A6, SLC13A2, SLC16A4, SLC17A7, SLC1A4, SLC1A5, SLC22A23, SLC25A21, SLC25A42, SLC26A2, SLC27A1, SLC27A2, SLC28A3, SLC29A4, SLC2A12, SLC38A1, SLC43A1, SLC48A1, SLC6A9, SLC7A11, SLC9A7, SLCO3A1, SLIT1, SLIT3, SMAD3, SMIM10L2A, SNAP91, SNTB1, SNX10, SNX22, SNX24, SORCS2, SOX21, SOX7, SPACA9, SPATA20, SPTBN4, SRGAP3, SRL, SRRM4, SSBP2, SSTR2, ST3GAL3, ST6GAL1, ST6GALNAC5, STARD9, STC1, STC2, STON1, STOX2, STUM, STX18, SUMF2, SV2B, SYBU, SYN2, SYNE1, SYNE2, TBC1D9, TESK2, THBS1, THRSP, TLCD3B, TMEM108, TMEM132B, TMEM185A, TMEM255A, TMEM8B, TMEM91, TMT1A, TNFRSF11A, TP53I11, TP53INP2, TRAK2, TRAPPC6A, TRAPPC9, TRIB3, TRIL, TRIM69, TRIM9, TRPM1, TSHZ2, TSHZ3, TSPAN18, TSPAN8, TTN, TUFT1, TULP1, UBA7, ULBP1, USH2A, USP35, VAMP2, VEGFA, WDR31, WDTC1, WNT5A, XKR5, YPEL1, YPEL3, ZCCHC24, ZDHHC22, ZFPM2, ZFYVE28, ZNF33B, ZNF385D, ZNF536, ZSCAN18, ZSWIM4

Column: 41419_2025_8097_MOESM4_ESM.xlsx-downregulated_3_-_DATASET_1-Unnamed_4
Genes (495): AACS, AANAT, ABCA8, ABCC8, ABHD14B, ACACB, ACBD4, ACP6, ACSS2, ACTA2, ADAMTS14, ADAMTS7, ADCYAP1R1, ADGRA2, ADGRB2, ADM2, ADSS1, AGRN, AHNAK2, AKAP5, AKAP6, ALDH2, ALDH6A1, ALOX12B, ANKRD33B, ANKRD6, ANO10, ARG2, ARHGAP26, ARHGAP28, ARHGAP9, ARHGEF2, ARHGEF9, ARK2C, ARL4D, ARMH4, ASAP2, ASAP3, ASNS, ASS1, ATOSB, ATP1B2, ATP2B3, ATP6V1G2, BACE1, BACH2, BASP1, BCKDHA, BCL6, BDNF, BEND5, BNIP3, BTN3A1, C11orf96, C17orf113, C1QTNF6, CA4, CACHD1, CACNA1G, CACNA1S, CACNA2D4, CACNG2, CACNG5, CAPN14, CAPS, CARMIL3, CASP8, CAV1, CBX7, CCDC33, CCDC71L, CCNG2, CD302, CD99L2, CDH11, CDHR1, CDK18, CDS1, CELF3, CELF6, CEMIP, CES1, CFAP92, CHAC1, CHN2, CHRNB1, CIRBP, CLDN19, CLIP2, CLYBL, CNTNAP3, COBL, COL11A1, COL19A1, COL2A1, COL4A4, COLEC12, COXFA4L2, CREB3L4, CRYL1, CSRNP3, CTH, CXCL12, CYP1B1, CYP27B1, DCAKD, DCT, DDIT4, DDX25, DENND2A, DENND2B, DENND6B, DET1, DHRS12, DHTKD1, DIPK1A, DISC1, DISP2, DKK3, DLG3, DOCK8, DOCK9, DRD2, ECEL1, EDA, EDARADD, EEF2K, EIF2AK3, ENHO, EPB41L4A, ERC2, ERFE, ERN1, ERO1B, EVI5L, EYA2, F8, FAM184A, FAT2, FBN3, FBXO32, FBXO46, FCHSD2, FGF12, FGF13, FGF21, FHOD3, FILIP1, FLT3, FMNL1, FMO2, FOLR1, FRMPD2, FUT1, FXYD6, FYN, GABBR2, GARNL3, GBP1, GLS2, GNB3, GNG4, GNG7, GNGT2, GPR107, GPR173, GPRIN3, GPSM2, GPT2, GREB1L, GUCA1A, H1-0, H6PD, HAND2, HDAC9, HES6, HIVEP3, HMGCL, HSD17B2, HSPG2, IGDCC4, IGFBP5, IGSF11, IGSF21, IGSF3, ING4, INHBE, ITGA9, JAK3, JDP2, JPH3, KANK1, KATNIP, KCNAB2, KCNB1, KCNB2, KCNIP2, KCNJ11, KCNJ13, KCNJ5, KCNK10, KLF12, KLF9, KLHDC8A, KLHL32, KRABD2, KRT8, LAMA1, LAMB2, LARGE1, LGR5, LHFPL6, LIMS2, LMO1, LMOD1, LOX, LOXL1, LOXL2, LPCAT3, LRATD1, LRCH2, LRRC17, LRRC8D, LRRN2, LTBP2, LTBP4, LYN, LYRM9, MACROD1, MAML3, MAP7, MAPK4, MAPT, MATCAP1, MATN2, MBNL2, MCF2L2, MDGA1, MEGF11, MFAP4, MLLT3, MMD, MMP11, MMP15, MMP2, MNMIP1, MPZL2, MR1, MRC2, MROH1, MSN, MSRB2, MTURN, MUC16, MUC4, MVP, MXD3, MYCL, MYL4, MYO15B, MYOT, MYRIP, N4BP2L1, NANOS1, NATD1, NCAN, NCKAP5, NCOA7, NDRG1, NEMP2, NEO1, NEURL1B, NEUROD1, NFASC, NFKB2, NHSL1, NID1, NIPAL3, NIPSNAP3B, NISCH, NKX6-1, NOTUM, NOVA2, NPNT, NRL, NRN1, NSG1, NT5C1A, NTRK1, NUDT7, NUPR1, NYNRIN, OCLN, OLFML2A, OPRD1, ORAI2, ORAI3, OSR1, PACSIN1, PALMD, PAPLN, PAPPA2, PAQR8, PBXIP1, PCARE, PCK2, PCLO, PDE6A, PDE6H, PDK1, PDZD2, PEX5L, PFKFB4, PHGDH, PIGP, PIGV, PKNOX2, PLA2G4C, PLCD3, PLEKHH2, PLEKHH3, PLPPR4, PLPPR5, PPFIA4, PPFIBP1, PPFIBP2, PRAG1, PRELP, PRICKLE1, PRKCE, PRKCQ, PRND, PRR36, PRSS12, PRSS16, PRSS56, PRSS8, PRUNE2, PSAT1, PSPH, PTGS1, PTP4A3, PTPRB, PTPRD, PTPRK, PTPRR, PTPRU, R3HDM2, RAB11FIP4, RAB17, RAB26, RAB30, RAB33B, RAPGEF3, RAPGEF4, RASGEF1B, RASIP1, RD3, REEP1, REPS2, RGS9BP, RHBDL3, RIMKLA, RIMS3, RMI2, ROBO3, ROR2, RORB, RP1L1, RPE65, S100A1, SBK1, SBSPON, SCAPER, SCN9A, SDK2, SEL1L3, SERPING1, SESN2, SGPL1, SH2D3A, SH3GL2, SH3KBP1, SH3RF2, SHOX2, SIX5, SLC12A6, SLC13A2, SLC16A4, SLC17A7, SLC1A4, SLC1A5, SLC22A23, SLC25A21, SLC25A42, SLC26A2, SLC27A1, SLC27A2, SLC28A3, SLC29A4, SLC2A12, SLC38A1, SLC43A1, SLC48A1, SLC6A9, SLC7A11, SLC9A7, SLCO3A1, SLIT1, SLIT3, SMAD3, SMIM10L2A, SNAP91, SNTB1, SNX10, SNX22, SNX24, SORCS2, SOX21, SOX7, SPACA9, SPATA20, SPTBN4, SRGAP3, SRL, SRRM4, SSBP2, SSTR2, ST3GAL3, ST6GAL1, ST6GALNAC5, STARD9, STC1, STC2, STON1, STOX2, STUM, STX18, SUMF2, SV2B, SYBU, SYN2, SYNE1, SYNE2, TBC1D9, TESK2, THBS1, THRSP, TLCD3B, TMEM108, TMEM132B, TMEM185A, TMEM255A, TMEM8B, TMEM91, TMT1A, TNFRSF11A, TP53I11, TP53INP2, TRAK2, TRAPPC6A, TRAPPC9, TRIB3, TRIL, TRIM69, TRIM9, TRPM1, TSHZ2, TSHZ3, TSPAN18, TSPAN8, TTN, TUFT1, TULP1, UBA7, ULBP1, USH2A, USP35, VAMP2, VEGFA, WDR31, WDTC1, WNT5A, XKR5, YPEL1, YPEL3, ZCCHC24, ZDHHC22, ZFPM2, ZFYVE28, ZNF33B, ZNF385D, ZNF536, ZSCAN18, ZSWIM4

Column: 41419_2025_8097_MOESM5_ESM.xlsx-DATASET_2-Filtered_Differentially_Expressed_Genes_Padj_0_001_logFC_2_expression_levels_50; 41419_2025_8097_MOESM5_ESM.xlsx-DATASET_2-Unnamed_1
Genes (12): ANXA1, ARG2, ASAH2, CHAC1, COXFA4L2, DCAF4L1, DDIT4, FUT1, GARIN4, INHBE, SLC28A3, STUM

Column: 41419_2025_8097_MOESM6_ESM.xlsx-DATASET_3-Unnamed_1
Genes (13): ACVR1B, BAMBI, BCL2L1, CRX, INHBE, NRL, OTX2, SMAD3, SMAD6, SMAD7, TFDP1, THBS1, THBS3

Column: 41419_2025_8097_MOESM13_ESM.xlsx-DATASET_10-lncMB3_pull-down_RNA-Seq_analysis
Genes (9): AKAP12, ANKDD1A, CNP, DNAJC7, DONSON, DST, EIF5B, HLF, HMGN5
